Paper: PMC10942663
Source: Rummagene, which extracts columns of genes from supplementary tables. Genes are given as human symbols even where the study used another organism, and not in the table's order.

Column: v319.xml-Table_2-Unnamed_0
Genes (6): CHD2, CHD4, CHD5, CHD7, CHD8, CHD9

Column: v319.xml-Table_3-Approach
Genes (7): CHD1, CHD4, CHD5, CHD6, CHD7, CHD8, CHD9
